Source: Rummagene, which extracts columns of genes from supplementary tables. Genes are given as human symbols even where the study used another organism, and not in the table's order.

Genes (8): CD19, CD33, CD7, IL3RA, PROM1, SDC1, TNFRSF17, TNFRSF8
Column: v1.xml-Table_1-Target

Paper: PMC6814196
